Paper: PMC9317510
Source: Rummagene, which extracts columns of genes from supplementary tables. Genes are given as human symbols even where the study used another organism, and not in the table's order.

Column: life-12-01011.nxml--Formula
Caption: method lately reported by Shehata et al. was followed and data were displayed in **Table 1**  Values of all independent factors and their detected dependent responses for different NE preparationsA (g)F1F2F3F4F5F6F7F8F9F10F11
Genes (9): ATP5PF F10 F11 F2 F3 F5 F7 F8 F9
